Paper: PMC3337404
Source: Rummagene, which extracts columns of genes from supplementary tables. Genes are given as human symbols even where the study used another organism, and not in the table's order.

Column: 213_2011_Article_2574.nxml--Biomarker
Caption: of the study, mice were killed by cervical dislocation and decapitation between 0900 and **1**  List of neurobiochemical analytes simultaneously measured across multiple mouse inbred strains and their known functionsACTHAPODBAG1BDNFc-fosCREBPPP1R1BDATFKBP51GAD67GalaninGFAPGhrelinGLO1GNB1GSK3βGSRHDAC5IL-6KCNJ9MCHNETNGFNMDA1NPYNR3C1NSG2P2X7PAQR8PTHS100βSERTSGNETNF-αVEGF
Genes (25): HDAC5 PTH GLO1 NGF POMC NR3C1 SLC6A4 CREB1 GNB1 APOD GSR PAQR8 IL6 P2RX7 VEGFA KCNJ9 SLC6A3 NPY BDNF NSG2 PPP1R1B GRIN1 GFAP BAG1 PMCH
